Paper: PMC4994018
Gene lists read by software from the paper's tables and supplementary files (Rummagene). Names were converted to human gene symbols, whatever the organism studied; row order is not kept.

Column: onc2015499x16.xlsx-Sheet1-Row_Labels
Caption: Click here for additional data file
Genes (44): ALDH3B1, ATRNL1, CD109, CD69, CNTNAP2, CRABP1, EFHD1, EGFR, FAM184A, FGD2, FREM2, GABRA3, GAPDH, GFRA3, GPRC5A, GZMB, HIF3A, HRH1, ICOS, INPP4B, ITK, KIF1A, KLRD1, KRT7, MALL, MAP7D2, MEOX2, MKRN3, NT5E, PCDH19, PCYT1B, PHLDA2, PROM1, PTHLH, RAB27B, RHBDL2, ROR1, RPRM, SELE, SERPINA1, SESN3, SOX2, SYN2, TMEM108

Column: onc2015499x13.xlsx-Sheet1-Transcription_Factor_Master_List
Caption: Click here for additional data file
Genes (68): ARID3A, ARNT, BRCA1, CEBPA, CREB1, CTCF, E2F1, EBF1, ELF5, ELK1, ELK4, ETS1, FEV, FOXA1, FOXC1, FOXD1, FOXF2, FOXI1, FOXL1, FOXO3, GABPA, GATA2, GATA3, HIF1A, HINFP, HNF1A, HNF1B, HNF4A, HOXA5, INSM1, IRF1, JUN, MAX, MEF2A, MYC, MZF1, NFATC2, NFE2L1, NFE2L2, NFIC, NFIL3, NFKB1, NFYA, NHLH1, NKX3-1, NR2F1, NR4A2, PBX1, PLAG1, REL, RELA, REST, RUNX1, SOX9, SP1, SPI1, SPIB, SRY, STAT1, TAL1, TBP, TCF3, TFAP2A, TLX1, USF1, YY1, ZEB1, ZNF354C

Column: onc2015499x13.xlsx-Sheet1-Unnamed_5
Caption: Click here for additional data file
Genes (65): ARID3A, ARNT, BRCA1, CEBPA, CREB1, CTCF, E2F1, EBF1, ELF5, ELK1, ELK4, ETS1, FEV, FOXA1, FOXC1, FOXD1, FOXF2, FOXI1, FOXL1, FOXO3, GABPA, GATA2, GATA3, HIF1A, HNF1A, HNF1B, HNF4A, HOXA5, INSM1, IRF1, MAX, MEF2A, MYC, MZF1, NFATC2, NFE2L1, NFE2L2, NFIC, NFIL3, NFKB1, NFYA, NHLH1, NKX3-1, NR2F1, NR4A2, PBX1, PLAG1, REL, RELA, REST, RUNX1, SOX9, SP1, SPI1, SPIB, STAT1, TAL1, TBP, TCF3, TFAP2A, TLX1, USF1, YY1, ZEB1, ZNF354C

Column: onc2015499x13.xlsx-Sheet1-Unnamed_18
Caption: Click here for additional data file
Genes (64): ARID3A, ARNT, BRCA1, CEBPA, CREB1, CTCF, E2F1, EBF1, ELF5, ELK1, ELK4, ETS1, FEV, FOXA1, FOXC1, FOXF2, FOXI1, FOXL1, FOXO3, GABPA, GATA2, GATA3, HIF1A, HNF1A, HNF1B, HNF4A, HOXA5, INSM1, IRF1, MAX, MEF2A, MYC, MZF1, NFATC2, NFE2L1, NFE2L2, NFIC, NFIL3, NFKB1, NFYA, NHLH1, NKX3-1, NR2F1, NR4A2, PBX1, PLAG1, REL, RELA, REST, RUNX1, SOX9, SP1, SPI1, SPIB, STAT1, TAL1, TBP, TCF3, TFAP2A, TLX1, USF1, YY1, ZEB1, ZNF354C

Column: onc2015499x8.xlsx-Sheet1-Gene
Caption: Click here for additional data file
Genes (1243): A2ML1, AADAC, ABCA12, ABCA13, ABCA4, ABCA6, ABCA8, ABCC6, ABI3BP, ABLIM3, ABO, ABTB3, ACAP1, ACE2, ACKR1, ACKR3, ACOX2, ACP7, ACSL5, ACSM3, ADAM23, ADAM28, ADAM8, ADAMDEC1, ADAMTS12, ADAMTS16, ADAMTSL4, ADAMTSL5, ADCY10, ADD2, ADGRD1, ADGRE1, ADGRF1, ADGRF4, ADGRG3, ADGRG5, ADGRL3, ADH1B, ADH1C, ADH7, ADIRF, ADORA1, ADORA2B, ADORA3, ADRA2A, ADRA2B, ADRB2, ADTRP, AFF2, AGER, AGR2, AGR3, AHNAK2, AIM2, AKR1B10, AKR1B15, AKR1C1, AKR1C2, AKR1C3, ALDH3A1, ALDH3B1, ALDH3B2, ALOX12, ALOX15B, ALOX5AP, ALOXE3, ALPK2, ALS2CL, AMY1A, ANGPTL1, ANKRD22, ANXA8, ANXA8L1, AOX1, APBB1IP, APCDD1L, APOBEC3A, APOC2, APOL1, AQP3, AQP4, AQP9, AREG, ARHGAP15, ARHGEF4, ARL4D, ARSI, ARTN, ASB2, ATOH8, ATP10A, ATP10B, ATP12A, ATP13A4, ATP13A5, ATP6V0D2, ATP8B3, ATP8B4, ATRNL1, AZGP1, B3GNT3, B4GALNT1, BANK1, BARX1, BARX2, BATF, BATF2, BCAS1, BCHE, BCL11B, BCL2A1, BDKRB2, BDNF, BEX1, BHLHE22, BICC1, BIRC3, BLK, BMAL2, BMP5, BMP7, BNC1, BNIPL, BPIFA1, BPIFB1, BTK, C12orf56, C16orf54, C16orf89, C19orf33, C19orf38, C1orf116, C1orf162, C3AR1, C4BPA, C7, CA12, CA2, CABYR, CACNA1B, CACNA2D3, CADM3, CALB1, CALB2, CALHM6, CALML3, CAPN13, CAPN8, CAPNS2, CARD11, CARD6, CARD9, CASS4, CBR3, CCDC170, CCDC190, CCDC68, CCL11, CCL13, CCL14, CCL18, CCL19, CCL20, CCL21, CCL22, CCL26, CCL28, CCN5, CCNA1, CCNJL, CCR2, CCR4, CCR5, CCR6, CCR7, CCRL2, CCSER1, CD109, CD180, CD19, CD1A, CD1C, CD2, CD209, CD22, CD244, CD247, CD27, CD274, CD28, CD300C, CD300LF, CD33, CD36, CD3D, CD3E, CD3G, CD48, CD5, CD52, CD69, CD79A, CD79B, CD80, CD84, CD8B, CD96, CDA, CDC42EP5, CDH2, CDH3, CDHR1, CEACAM5, CEACAM6, CEL, CERS3, CES1, CFAP221, CFAP251, CFB, CFP, CFTR, CGAS, CH25H, CHDH, CHGB, CHI3L2, CHODL, CHP2, CHRDL2, CHRM3, CHRNB2, CHRNB4, CIITA, CILP, CIMAP3, CKMT1A, CKMT1B, CLCA2, CLCA4, CLDN1, CLDN10, CLDN18, CLDN3, CLDN8, CLEC10A, CLEC12A, CLEC1A, CLEC2B, CLEC4A, CLEC4E, CLEC5A, CLEC7A, CLGN, CLIC3, CLIC5, CLMB, CLMP, CNFN, CNNM1, CNTN1, CNTNAP2, CNTNAP3, COCH, COL17A1, COL21A1, COL4A3, COL4A4, COL4A6, COL6A5, COL6A6, COL7A1, COLGALT2, COMP, COPZ2, CORO6, COXFA4L3, CP, CPA3, CPNE8, CPZ, CR1, CR2, CRABP1, CRTAC1, CRTAM, CRYBG2, CSDC2, CSF2RA, CSF2RB, CSF3, CSF3R, CST6, CST7, CSTA, CT45A1, CTAGE4, CTCFL, CTLA4, CTSE, CTSW, CTTNBP2, CX3CR1, CXCL1, CXCL10, CXCL11, CXCL13, CXCL17, CXCL2, CXCL3, CXCL5, CXCL6, CXCL8, CXCR1, CXCR2, CXCR3, CXCR5, CXCR6, CYB5R2, CYP24A1, CYP26A1, CYP27C1, CYP2C18, CYP2S1, CYP4B1, CYP4F11, CYP4F3, CYSLTR1, CYTIP, DACT2, DAPL1, DAPP1, DDIT4L, DDX3Y, DEFB1, DENND2C, DES, DGKH, DHRS9, DIRAS2, DKK1, DKK2, DLG2, DLGAP1, DLL3, DLX5, DLX6, DMBT1, DMKN, DMRT2, DMRT3, DNAH5, DNAJC5B, DNALI1, DPEP2, DPP4, DPT, DPYD, DQX1, DSC3, DSG1, DSG3, DUOX1, DUOX2, DUOXA1, DUSP4, DUSP9, EBI3, ECEL1, ECSCR, EDN2, EFHD1, EGF, EGFR, EIF1AY, ELOVL2, EMILIN3, EN1, ENTPD3, EPHA1, EPHA2, EPHA7, EPHX3, EPS8L1, EREG, ESR1, ESRRG, EVA1A, EVI2A, EVI2B, EVPL, EVPLL, F2RL2, F3, F5, FABP4, FADS6, FAM110C, FAM181B, FAM184A, FAM20A, FAM3D, FAP, FAT2, FBN2, FBN3, FBXO2, FBXO27, FCER1A, FCGR1A, FCGR2B, FCGR2C, FCGR3B, FCMR, FCN1, FCN3, FCRL2, FCRL3, FCRL5, FCRLA, FDCSP, FERMT1, FETUB, FEZF1, FFAR2, FGA, FGD2, FGF12, FGFBP1, FGFBP2, FGFR2, FGFR3, FGG, FHAD1, FIBIN, FLG, FLRT2, FMO1, FMO5, FOLH1, FOLR1, FOLR2, FOSL1, FOXD1, FOXE1, FOXJ1, FOXL2, FOXN1, FOXP3, FOXQ1, FPR1, FPR2, FREM2, FRRS1, FSD1, FST, FUT2, FUT3, FXYD3, FYB1, FZD10, G0S2, GABRA3, GABRE, GABRQ, GABRR1, GALNT15, GALNT5, GAPT, GATA3, GBP5, GBP6, GCNT3, GCOM1, GDA, GFOD1, GFPT2, GFRA3, GGTA1, GHR, GIMAP1, GIMAP7, GJA3, GJB2, GJB3, GJB4, GJB5, GJB6, GJB7, GLI1, GLI2, GLYATL2, GNA14, GNA15, GNAZ, GNGT2, GNLY, GPC2, GPC3, GPR132, GPR15LG, GPR171, GPR183, GPR34, GPR37, GPR39, GPR65, GPR68, GPR84, GPR87, GPRC5A, GPRC5D, GPX2, GRHL3, GSDMC, GSTA1, GSTM1, GSTM2, GSTM3, GXYLT2, GZMA, GZMB, GZMH, GZMK, HABP2, HAP1, HAS2, HAS3, HBEGF, HCAR2, HCAR3, HCST, HES2, HGF, HIF3A, HK3, HLA-DQA2, HLA-DQB2, HMGA2, HNF1B, HOGA1, HOXA1, HOXB13, HOXB9, HOXC10, HOXC9, HOXD10, HOXD11, HOXD13, HOXD8, HP, HPGDS, HPN, HR, HRH1, HSD11B1, HSPB7, ICAM4, ICOS, IDO1, IFI44L, IGF2BP1, IGFBP6, IGFL1, IGFL2, IGSF11, IGSF6, IL12RB1, IL12RB2, IL17RB, IL18, IL18RAP, IL1A, IL1B, IL1R2, IL1RAP, IL1RN, IL20RB, IL21R, IL2RA, IL33, IL33R, IL36G, IL36RN, IL7, IL7R, INA, INAVA, INKA1, INPP4B, INSYN1, IRAK2, IRF4, ISM1, ITGA2, ITGA8, ITGA9, ITGB3, ITGB4, ITGB6, ITGB8, ITK, IVL, JAKMIP2, JAKMIP3, JAML, JCHAIN, JPH2, JSRP1, KCNA3, KCNG1, KCNH1, KCNH2, KCNH8, KCNJ11, KCNJ15, KCNJ5, KCNK1, KCNK2, KCNK3, KCNMB1, KCNN4, KIAA0319, KIAA1549L, KIAA1755, KIF1A, KIF5C, KLHDC7B, KLHL13, KLK10, KLK11, KLK13, KLK7, KLK8, KLRB1, KLRD1, KLRG2, KLRK1, KMO, KNDC1, KRT13, KRT14, KRT15, KRT16, KRT17, KRT31, KRT4, KRT5, KRT6A, KRT6B, KRT6C, KRT7, KRT78, KRTDAP, KYNU, LAMA3, LAMB3, LAMC2, LAMP5, LAT2, LAX1, LCN2, LGALS7, LGALS7B, LGI3, LILRA2, LILRA5, LILRA6, LILRB1, LILRB2, LILRB3, LILRB5, LIPH, LMO3, LONRF2, LPAR3, LPAR5, LRG1, LRP2, LRRC15, LRRC17, LRRC25, LRRC4, LRRK2, LST1, LTB, LTB4R, LTB4R2, LTF, LUZP2, LY6D, LY6G6C, LY6K, LY86, LY96, LYPD1, LYPD3, LYPD6, LYPD6B, LYVE1, MACROD2, MAGEA10, MAGEA11, MAGEA4, MAGEA9B, MALL, MAMDC2, MAOA, MAP7D2, MAPK10, MARCO, MAST1, MB, MCC, MCEMP1, MCTP1, MDGA1, ME3, MEFV, MEI1, MEOX2, MICAL2, MKRN3, MLPH, MMP1, MMP10, MMP13, MMP23B, MMP25, MMP28, MMP3, MMP7, MMRN1, MNDA, MPZL2, MRAP2, MRC1, MROH6, MS4A1, MS4A2, MS4A4A, MSI1, MSLN, MST1R, MUC16, MUC21, MUC5B, MYEF2, MYEOV, MYO1G, NALF2, NAP1L2, NAPSA, NCAM1, NCAM2, NCCRP1, NCF1, NCF4, NDNF, NDRG4, NEB, NECTIN4, NEFH, NEFL, NEURL1, NFAM1, NFATC2, NGEF, NINJ2, NIPAL1, NIPAL2, NIPAL4, NKAIN2, NKG7, NKX2-1, NLRC4, NLRP2, NLRP3, NLRP7, NOD2, NOSTRIN, NPR3, NPTX1, NRG1, NRXN1, NT5E, NTF4, NTRK2, NTS, NUDT11, NUGGC, OASL, OGDHL, OLFM1, OLR1, OMD, ORM1, OSCAR, OSGIN1, OSM, OSMR, OVOL1, P2RX1, P2RX7, P2RY1, P2RY10, P2RY13, P2RY14, P2RY2, P2RY6, P2RY8, P3H2, P4HA3, PACSIN1, PADI1, PADI2, PADI3, PAK5, PAPPA, PAX6, PAX9, PCDH19, PCDH7, PCDHGB5, PCP4L1, PCSK1N, PCSK5, PCSK9, PCYT1B, PDCD1, PDCD1LG2, PDE1A, PDE2A, PDPN, PDZK1IP1, PEBP4, PENK, PGAP4, PGC, PGLYRP3, PGM5, PHLDA2, PHLDB2, PI3, PIEZO2, PIGR, PIK3CG, PIK3R6, PILRA, PITX1, PKP1, PLA1A, PLA2G2A, PLA2G2D, PLA2G4F, PLA2G5, PLA2R1, PLAAT1, PLCH2, PLD4, PLEK2, PLEKHF1, PLEKHN1, PLEKHS1, PLN, PLPPR1, PLXNC1, PNCK, PNMA2, PNMA3, PNOC, PODNL1, POF1B, POMC, PON3, POU2AF3, PPARG, PPM1E, PPP1R14C, PPP1R9A, PPP2R2B, PPP2R2C, PRAM1, PRAME, PRDM8, PRIMA1, PRKCQ, PRLR, PROM1, PRRG4, PRRX2, PRSS22, PRSS50, PSCA, PTAFR, PTGDS, PTGER2, PTGES, PTGR1, PTH2R, PTHLH, PTK6, PTPN22, PTPRCAP, PTPRD, PTPRZ1, PYHIN1, QPRT, RAB17, RAB27B, RAB38, RAB6B, RADX, RAET1G, RAET1L, RAPGEFL1, RARRES1, RASGRF1, RASGRF2, RASGRP2, RASGRP4, RASSF9, RBP5, RFLNA, RGMA, RGS18, RGS20, RGS6, RHBDL2, RHCG, RHOD, RHOH, RHOV, RIMS4, RIN1, RNASE2, RNASE6, RNASE7, RND1, RND2, RNF182, RNF217, RNF39, ROR1, RORC, ROS1, RPRM, RPS4Y1, RPTN, RRAD, RSPO3, RUBCNL, RYR1, S100A14, S100A2, S100A7, S100A8, S100A9, S100B, S100P, S1PR4, S1PR5, SAA1, SAA2, SACK1A, SACK1B, SACK1C, SAMD11, SAMD9, SAMSN1, SBSN, SCEL, SCGB1A1, SCGB3A1, SCGB3A2, SCIMP, SCML2, SCN7A, SCN9A, SDCBP2, SDR16C5, SELE, SELL, SELP, SEMA6D, SERPINA1, SERPINA3, SERPINB11, SERPINB13, SERPINB2, SERPINB3, SERPINB4, SERPINB5, SERPINB7, SESN3, SFN, SFRP2, SFTA2, SFTPA1, SFTPA2, SFTPB, SFTPC, SFTPD, SH2D1A, SH2D5, SH3RF2, SHISAL1, SIDT1, SIGLEC10, SIGLEC14, SIGLEC5, SIGLEC7, SIGLEC8, SIGLEC9, SIRPB1, SIRPB2, SIRPG, SIT1, SLA, SLA2, SLAMF1, SLAMF6, SLAMF7, SLC16A4, SLC16A9, SLC1A1, SLC22A3, SLC26A4, SLC26A9, SLC2A9, SLC34A2, SLC35F3, SLC35G1, SLC37A2, SLC38A5, SLC44A4, SLC46A2, SLC47A2, SLC49A3, SLC4A4, SLC52A1, SLC5A12, SLC6A14, SLC6A15, SLC7A11, SLC9A2, SLC9A4, SLCO1A2, SLCO1B3, SLCO4A1, SLPI, SMPDL3B, SNAI2, SNCG, SNX20, SNX31, SORBS2, SORCS2, SOST, SOSTDC1, SOX15, SOX2, SOX21, SOX6, SOX7, SP140, SPDEF, SPIB, SPINK5, SPN, SPOCD1, SPOCK3, SPRR1A, SPRR1B, SPRR2A, SPRR2D, SPRR2E, SPRR2F, SPRR2G, SPRR3, SPTLC3, SRPX2, SRRM3, SRSF12, ST6GALNAC1, ST6GALNAC2, STAR, STARD5, STAT4, STEAP1, STEAP4, STON2, STOX2, SULT2B1, SULT4A1, SUSD4, SYCP2L, SYN2, SYT12, SYT13, SYT14, SYT15, SYTL5, TACSTD2, TAGAP, TASL, TBC1D10C, TBX18, TCF21, TCHH, TDO2, TDRD5, TENM2, TESC, TESPA1, TFEC, TFPI2, TGM1, TGM3, THBD, THRB, THSD1, TIGIT, TINCR, TIPE2, TJP3, TLR10, TLR2, TLR3, TLR7, TLR8, TM4SF19, TMC5, TMEM100, TMEM108, TMEM117, TMEM125, TMEM150B, TMEM154, TMEM156, TMEM40, TMEM45A, TMEM52B, TMEM71, TMEM92, TMPRSS11A, TMPRSS11D, TMPRSS11F, TMPRSS2, TMPRSS3, TMPRSS4, TNF, TNFAIP6, TNFRSF10A, TNFRSF10C, TNFRSF17, TNFRSF4, TNFRSF6B, TNFRSF8, TNFRSF9, TNFSF12-TNFSF13, TNFSF13B, TNFSF8, TNIP3, TNS4, TOR4A, TOX3, TP63, TPRG1, TPSAB1, TPSB2, TRABD2A, TRAF3IP3, TRAT1, TREM1, TREM2, TRIM29, TRIM7, TSLP, TSPAN1, TSPAN2, TSPAN7, TSPAN8, TTC22, TUBB2B, UBASH3A, UBXN10, UCN2, UGT1A1, UGT1A10, UGT1A6, UGT1A7, UGT1A9, ULBP2, UPK1B, UPK3B, USH1C, USH1G, USP9Y, VEPH1, VMO1, VNN1, VNN2, VSIG10L, VSIG2, VSIG4, VSNL1, VSTM2L, VTCN1, VWA2, WDFY4, WDR72, WFDC5, WIF1, WNK3, WNT11, WNT2, WNT2B, WNT3A, WNT5A, WNT7B, XDH, XG, YBX2, ZAP70, ZBED2, ZBP1, ZBTB7C, ZC3H12A, ZFY, ZG16B, ZIC1, ZIC2, ZIC5, ZIK1, ZMYND15, ZNF229, ZNF280B, ZNF385B, ZNF488, ZNF626, ZNF750, ZNF831

Column: onc2015499x15.xlsx-Sheet1-Gene
Caption: Click here for additional data file
Genes (719): A2ML1, AADAC, ABCA4, ABCA6, ABI3BP, ABLIM3, ABTB3, ACAP1, ACOX2, ACSL5, ADAM23, ADAM28, ADAM8, ADAMTSL4, ADAMTSL5, ADCY10, ADD2, ADGRD1, ADGRE1, ADGRL3, ADH7, ADORA2B, ADORA3, ADRA2B, ADTRP, AGER, AGR2, AGR3, AHNAK2, AIM2, AKR1B10, AKR1C1, AKR1C2, AKR1C3, ALDH3A1, ALDH3B1, ALDH3B2, ALOX12, ALOX5AP, ALOXE3, ALPK2, ANGPTL1, ANXA8, APBB1IP, APOBEC3A, APOC2, AQP3, AREG, ARHGEF4, ARL4D, ARSI, ARTN, ASB2, ATP10B, ATP13A4, ATP13A5, ATP8B3, ATP8B4, AZGP1, B4GALNT1, BANK1, BATF, BCAS1, BCHE, BCL11B, BDNF, BHLHE22, BICC1, BLK, BMP7, BNIPL, BPIFA1, C12orf56, C16orf54, C19orf33, C19orf38, C4BPA, C7, CA2, CABYR, CACNA1B, CACNA2D3, CADM3, CALB2, CALML3, CAPN13, CAPN8, CARD11, CARD6, CARD9, CASS4, CBR3, CCDC170, CCDC190, CCL19, CCL20, CCL21, CCL22, CCL26, CCNA1, CCR4, CCR6, CCR7, CCRL2, CCSER1, CD180, CD19, CD2, CD209, CD22, CD244, CD247, CD274, CD28, CD300C, CD36, CD48, CD5, CD52, CD79B, CD96, CDA, CDC42EP5, CDH2, CDH3, CEACAM5, CEACAM6, CEL, CFB, CFTR, CGAS, CH25H, CHDH, CHGB, CHODL, CHP2, CHRM3, CHRNB4, CIITA, CILP, CIMAP3, CKMT1A, CKMT1B, CLCA4, CLDN10, CLDN3, CLDN8, CLEC12A, CLEC1A, CLIC3, CLMB, CNFN, CNNM1, CNTNAP2, CNTNAP3, COCH, COL17A1, COL21A1, COL4A3, COL4A4, COL6A5, COL6A6, COLGALT2, CORO6, CPA3, CPZ, CR2, CRTAC1, CRTAM, CRYBG2, CSDC2, CSF2RB, CSF3, CSF3R, CSTA, CTSE, CTSW, CXCL13, CXCL2, CXCL3, CXCL5, CXCL8, CXCR5, CXCR6, CYB5R2, CYP24A1, CYP27C1, CYP2C18, CYP2S1, CYP4F11, CYP4F3, DAPL1, DES, DGKH, DHRS9, DIRAS2, DLG2, DLGAP1, DMBT1, DMKN, DMRT3, DNAH5, DNAJC5B, DPEP2, DPP4, DPT, DPYD, DQX1, DSC3, DSG1, DSG3, ECSCR, EDN2, EFHD1, EGF, ELOVL2, EMILIN3, ENTPD3, EPHA1, EPHA2, EPHA7, EPHX3, EPS8L1, EREG, ESR1, EVA1A, EVI2B, EVPL, EVPLL, FAM181B, FAM20A, FAM3D, FAP, FAT2, FBN2, FBXO2, FBXO27, FCER1A, FCGR2B, FCGR2C, FCMR, FCN3, FCRL2, FCRLA, FERMT1, FETUB, FFAR2, FGD2, FGFBP1, FGFR3, FHAD1, FLG, FMO1, FOLH1, FOLR1, FOLR2, FOXD1, FOXE1, FOXJ1, FOXN1, FOXQ1, FPR2, FREM2, FSD1, FST, FUT3, FXYD3, FYB1, G0S2, GABRR1, GBP6, GCNT3, GCOM1, GDA, GFOD1, GFPT2, GFRA3, GHR, GJA3, GJB2, GJB4, GJB7, GLI1, GLI2, GLYATL2, GNA15, GNAZ, GNLY, GPC2, GPR132, GPR171, GPR183, GPR39, GPR68, GPR84, GPR87, GPRC5D, GPX2, GRHL3, GSDMC, GSTA1, GSTM2, GSTM3, GZMA, GZMB, GZMH, HABP2, HAS2, HAS3, HCAR2, HIF3A, HLA-DQA2, HMGA2, HOGA1, HOXD10, HOXD13, HP, HPN, HR, HRH1, HSPB7, ICAM4, ICOS, IFI44L, IGF2BP1, IGFL1, IGFL2, IGSF11, IGSF6, IL12RB1, IL12RB2, IL17RB, IL1R2, IL1RN, IL20RB, IL2RA, IL36G, IL36RN, INPP4B, INSYN1, IRF4, ITGA2, ITGA8, ITGA9, ITGB6, ITGB8, IVL, JAKMIP3, JAML, JPH2, KCNG1, KCNH1, KCNH8, KCNJ11, KCNJ15, KCNJ5, KCNK2, KCNK3, KIAA0319, KIAA1549L, KLHDC7B, KLK11, KLK8, KLRB1, KLRG2, KMO, KNDC1, KRT13, KRT14, KRT15, KRT16, KRT31, KRT4, KRT5, KRT6A, KRT6B, KRT7, KRT78, KRTDAP, KYNU, LAMA3, LAMB3, LAMC2, LAMP5, LAX1, LCN2, LGALS7, LGALS7B, LGI3, LILRA2, LILRA5, LILRA6, LILRB1, LILRB2, LILRB3, LILRB5, LIPH, LONRF2, LPAR3, LRP2, LRRC17, LRRC25, LRRC4, LTB, LUZP2, LY6G6C, LY6K, LY96, LYPD6, LYPD6B, MACROD2, MAPK10, MB, MCC, MCTP1, MDGA1, ME3, MEI1, MICAL2, MKRN3, MMP10, MMP13, MMP3, MPZL2, MRAP2, MRC1, MS4A2, MSI1, MSLN, MUC16, MUC21, MUC5B, MYEF2, MYO1G, NCF1, NCF4, NDRG4, NEB, NECTIN4, NEFL, NEURL1, NFAM1, NGEF, NINJ2, NIPAL1, NIPAL2, NIPAL4, NKAIN2, NKG7, NLRP2, NLRP3, NLRP7, NOD2, NPTX1, NRG1, NRXN1, NT5E, NTF4, NTRK2, OASL, OGDHL, OLFM1, OLR1, OSGIN1, OSM, OSMR, OVOL1, P2RX1, P2RY1, P2RY6, P3H2, P4HA3, PADI1, PADI2, PADI3, PAK5, PAX6, PCDH7, PCDHGB5, PCSK5, PDCD1, PDE2A, PEBP4, PGC, PGLYRP3, PGM5, PITX1, PKP1, PLA1A, PLA2G2D, PLA2G4F, PLAAT1, PLCH2, PLD4, PLEK2, PLEKHF1, PLEKHN1, PLEKHS1, PLPPR1, PLXNC1, PNOC, PODNL1, POU2AF3, PPARG, PPM1E, PPP1R14C, PPP1R9A, PPP2R2B, PPP2R2C, PRAM1, PRAME, PROM1, PRRG4, PRRX2, PRSS22, PRSS50, PSCA, PTAFR, PTGDS, PTGR1, PTH2R, PTK6, PTPN22, PTPRCAP, PTPRD, PTPRZ1, RAB17, RAB27B, RAB6B, RAET1G, RAET1L, RASGRF1, RASGRP2, RASGRP4, RASSF9, RBP5, RGMA, RGS6, RHBDL2, RHCG, RHOH, RND2, RNF182, RORC, ROS1, RPRM, RPTN, RRAD, RUBCNL, RYR1, S100A9, S100B, S100P, S1PR4, SAA1, SAA2, SACK1A, SACK1B, SACK1C, SAMD11, SBSN, SCEL, SCGB1A1, SCIMP, SCN9A, SDR16C5, SELE, SEMA6D, SERPINA3, SERPINB11, SERPINB13, SERPINB2, SERPINB3, SERPINB4, SERPINB5, SERPINB7, SFN, SFTA2, SFTPC, SIGLEC10, SIGLEC14, SIGLEC5, SIGLEC7, SIGLEC8, SIGLEC9, SIRPB1, SIRPB2, SIRPG, SIT1, SLA, SLA2, SLAMF1, SLAMF7, SLC16A4, SLC16A9, SLC22A3, SLC26A9, SLC35F3, SLC35G1, SLC44A4, SLC47A2, SLC49A3, SLC4A4, SLC52A1, SLC6A15, SLC7A11, SLC9A2, SLCO4A1, SNAI2, SNCG, SNX31, SORCS2, SOST, SOSTDC1, SOX21, SOX6, SP140, SPDEF, SPINK5, SPN, SPOCD1, SPOCK3, SPRR1A, SPRR1B, SPRR2A, SPRR2D, SPRR2E, SPRR2F, SPRR2G, SPRR3, SRRM3, SRSF12, ST6GALNAC1, STON2, STOX2, SULT2B1, SULT4A1, SUSD4, SYN2, SYT12, SYT14, TAGAP, TBC1D10C, TCF21, TCHH, TDRD5, TENM2, THRB, TIGIT, TINCR, TJP3, TLR2, TMC5, TMEM108, TMEM117, TMEM150B, TMEM156, TMEM40, TMEM45A, TMEM52B, TMPRSS11D, TMPRSS11F, TMPRSS3, TMPRSS4, TNF, TNFAIP6, TNFRSF10A, TNFRSF17, TNFRSF4, TNFRSF8, TNFSF8, TNIP3, TNS4, TOR4A, TOX3, TPRG1, TPSAB1, TPSB2, TRAF3IP3, TRIM7, TSLP, TSPAN2, TSPAN8, TUBB2B, UBASH3A, UCN2, UGT1A1, UGT1A10, UGT1A6, UGT1A7, UGT1A9, ULBP2, UPK3B, USH1C, USH1G, VMO1, VSIG10L, VSIG2, VSNL1, VSTM2L, VTCN1, VWA2, WFDC5, WNT3A, WNT5A, WNT7B, XDH, YBX2, ZAP70, ZBED2, ZBTB7C, ZG16B, ZIC2, ZIC5, ZMYND15, ZNF385B, ZNF488, ZNF750, ZNF831

Column: onc2015499x17.xlsx-Sheet1-Row_Labels
Caption: Click here for additional data file
Genes (41): ALDH3B1, ATRNL1, CD109, CRABP1, EFHD1, EGFR, FAM184A, FGD2, FREM2, GABRA3, GAPDH, GFRA3, GPRC5A, HIF3A, HRH1, INPP4B, ITK, KIF1A, KLRD1, KRT7, MALL, MAP7D2, MEOX2, MKRN3, NT5E, PCDH19, PCYT1B, PHLDA2, PROM1, PTHLH, RAB27B, RHBDL2, ROR1, RPRM, SELE, SERPINA1, SESN3, SOX2, SYN2, TBC1D10C, TMEM108
